Paper: PMC6685317
Source: Rummagene, which extracts columns of genes from supplementary tables. Genes are given as human symbols even where the study used another organism, and not in the table's order.

Column: zsz101.nxml--Gene
Caption: of all DNAm for the two cohorts, by race/ethnic groups and across all groups (**Table 4**)  Methylation sites associated (FDR q-value ≤ 0.05) with the Epworth Sleepiness Scale (square-root transformed) in the meta-analysis of MESA AA (n = 132) and CHS AA (n = 238)HRH2CPLX3/LMAN1LMAN2A2MYO1CGFAPACOT7HCG22MVDFAM69BTTYH1
Genes (8): MYO1C, HRH2, MVD, DIPK1B, GFAP, TTYH1, MAN2A2, ACOT7

Column: zsz101_suppl_supplement-information.docx-4-Unnamed_1
Caption: cell type enrichment. ComBat was run on the M-values (logit transformed Beta-values [44], see **Supplementary Methods**)  Click here for additional data file
Genes (7): RAI1, CHLSN, CPLX3, AP1S3, RXRA, TTYH1, MAN2A2

Column: zsz101_suppl_supplement-information.docx-6-Gene; zsz101_suppl_supplement-information.docx-7-Gene
Caption: cell type enrichment. ComBat was run on the M-values (logit transformed Beta-values [44], see **Supplementary Methods**)  Click here for additional data file
Genes (6): RXRA, MAN2A2, KCTD5, ACOT7, RAI1, MVD
